Paper: PMC7278971
Source: Rummagene, which extracts columns of genes from supplementary tables. Genes are given as human symbols even where the study used another organism, and not in the table's order.

Column: ijms-21-03535.nxml--Marker
Caption: markers can guide the selection of treatment with the development of novel targeted therapies (**Table 2**)  Function of and known clinical therapies targeting melanoma mutationsCutaneous MelanomaB-rafN-rasc-KitCDKN2AVDRMC1RMITFMelaninTYR/TRP1/TRP2HAPLN1CTLA4/PD-1/PD-L1Uveal MelanomaGNAQ/GNA11BAP1SF3B1EIF1AX
Genes (9): BAP1, BRAF, EIF1AX, HAPLN1, MC1R, MITF, NRAS, SF3B1, VDR
